Paper: PMC7817693
Gene lists read by software from the paper's tables and supplementary files (Rummagene). Names were converted to human gene symbols, whatever the organism studied; row order is not kept.

Column: 41467_2020_20783_MOESM3_ESM.xlsx-Fig_1b-e-RE_Biology
Genes (1023): FERMT1, MICB, NCR3LG1, FGF1, GARIN2, DYNLT1, ZNF322, RANBP6, AREG, BORA, SPG11, MKLN1, STK17A, IRF2BPL, PDE4D, AKT2, WFS1, TRIM24, FMN1, KRTAP10-7, PPP4R3A, PRAG1, ERN2, ARAP2, NRXN1, FNTB, PRPF18, QRFP, UGT2B7, LRRC4C, ACBD6, RFX3, STXBP5, PTPRE, ATOSA, TRIM36, ANKRD11, PPARGC1B, AEN, PARD3B, CHMP3, MECOM, GNAT3, FAT1, DLK1, MOB1A, C7orf33, INPP5B, PCDH9, CCNG1, RCC2, ARID3A, GPR39, METTL21C, MYO6, TPK1, ABCG8, SLC8A3, GLT6D1, JAG1, SLC2A2, PLSCR5, RANBP3L, PTPRD, ZNF33B, RPS27L, COXFA4, ELMO1, WNK1, RPS13, MYL12B, MYOM2, USP49, LSMEM1, POPDC2, LGR6, KLHL4, KALRN, TBX18, CD96, POT1, FNDC1, UCHL3, BTBD9, SDAD1, ELK3, NSRP1, TRIM22, ALOX5, SMC2, KMT5B, ZCCHC10, ADGRL2, INTU, HES2, CDC50A, ALDH3A1, RASSF3, BPNT2, GALNT7, USP9X, NMNAT3, CP, FTH1, RASA1, RUVBL1, SEL1L3, NRN1, BET1, LPIN2, CCDC85A, OPRK1, GRIA3, CERS5, DLG2, YKT6, TMEM64, KLHL38, EN2, GHITM, STPG2, ZMIZ1, RTN4, SRA1, UIMC1, NIBAN2, FANK1, BICD1, WDFY2, NBN, PLOD2, GNRH1, CD300LG, PDE4C, TANC2, S100A10, EFCAB5, DEPDC1, GNG4, CCSER2, LHCGR, CALR, SIL1, BCL2A1, TMEM135, OSTN, ACTBL2, TSPAN6, PDE6A, CCN2, ICOS, GDA, ANKRD33B, NCOA3, OR52K2, NEFH, C17orf67, BMP2, ARHGEF1, CHST3, PTPN14, DERA, LRRN3, BAX, RGS18, CAPN2, DDB2, TRIB2, CUX2, YBX3, CAMK2D, MSI2, ORM1, EPHA2, FRY, GSG1L, EIF3D, HAO2, TMEM229B, RIPOR2, MXI1, ZNF251, CCDC124, THNSL2, KCTD12, GRID2, IRX1, SEMA3A, FADS1, CYP4F3, CAMK2G, CNOT8, CABLES1, SYT1, ADCY9, ADAM21, ATL1, SH2D4B, ACTB, GPR87, IGFL3, NSMAF, TIMM21, ARHGAP5, MAT2B, MOK, PGF, SORCS1, SUMO4, ETV5, CFTR, LYRM1, ANKRD28, GIPC2, TRAF4, NDUFAF8, COMMD1, NCEH1, PPM1D, TPD52, CHAC2, MYLK, EBI3, METAP1, ZNF219, TJP1, CEP250, LHX8, EHF, ATXN3, PER2, TLK1, SYT8, TRIM38, RCL1, MAST3, ENC1, MOB3A, SACK1C, PAPSS1, METTL15, PCDH7, WEE1, LBX1, S100A2, ZBED11, SPRED2, NPL, SGPP1, TUBB6, PTBP3, QTMAN, PHLDA1, CYP3A7-CYP3A51P, ATP2A2, RBM14, NKAIN4, KCNK18, CSMD1, PCNA, C2CD3, RFX7, ICA1, BBC3, PTCHD4, COG2, GCC2, PLCD3, TRIM55, PEX5L, FUT9, SEMA3C, CYP51A1, FBXO22, TMEM117, DGAT1, VAV2, WASF2, LINGO2, C1QTNF12, FER1L6, KIF2B, HTR2C, GPR155, ARL4A, GNA14, RUFY3, RNF185, MICAL2, ZPLD1, CDC42EP3, RFC3, E2F7, SLC44A3, MTHFD1L, SLC39A14, MBP, TONSL, MID1, MSTN, NAV3, AKAP10, ARHGAP15, TNFAIP8, NAB2, CDAN1, POLH, ENTREP2, CIMAP3, SUGCT, VWA8, SLC25A13, RHOC, ANK1, GRIP2, RUNX1, NEK10, ANXA2, SDC4, PLN, LIMK2, MSGN1, LOXHD1, SERTAD2, CLEC2A, DYM, TLE4, JADE1, RPS19, EFEMP1, CFAP144, FAM221B, BBS9, TIGD2, ITGA3, KIAA1671, TSPAN9, RASL11A, IRAG2, SSBP2, FOXC1, SYNE1, HS3ST4, SULF2, KCNK9, PLEKHG7, BCKDHB, TKT, ASAP1, CACHD1, PHYHD1, CEP68, RAP2B, CALML6, DHRS2, TSNARE1, FAH, TMEM14C, PPIAL4G, ITCH, TBK1, RPAP3, FAM3C, PTK2, TTC28, BTG3, VPS41, ZNF595, LIF, GARNL3, ICE1, ANKH, PRSS12, SMYD3, COL4A1, FOXK2, C12orf42, PTPRM, DMRTA2, PRIM2, PHPT1, DAD1, MAPK10, DISP1, SIPA1L1, FBXW7, RPTOR, FOXB1, NECTIN1, CYP4F2, WSB1, DDX10, MED13, KCTD1, GLIPR1L2, TIPE3, CEP85L, PRB1, ACTR3B, NTPCR, AMZ1, ETV6, MBTD1, NMUR2, IRF2BP2, NR3C1, SEMA3E, UTRN, GTF2E2, CBY2, CLIC6, RAD51C, TBX2, SULT1C4, PCNP, HSPB3, PCNX1, AKR1B15, SLC4A3, SLC12A4, ANKRD18B, SNX7, KIF2A, SBF2, GJD2, FCHO2, BCAR1, CMAS, GSG1, TMEM174, TES, PRPF40A, SDHAF3, KBTBD3, SBSPON, CBFA2T2, C2CD4B, MRPL27, CTNNB1, RSL1D1, VIM, AAK1, CHRNA6, KRT80, ME3, C6orf58, DMXL1, MCHR2, CCN6, PIDD1, ANKRD50, GPBP1, TMEM67, PLAC8, PSMA6, TREML2, RFX1, ELFN2, SACS, TGS1, ID3, BCL2L14, CD46, RMDN1, MTERF1, SERPINE1, GNAQ, PURG, GNAI1, MYO3B, PHF21B, MBD6, DCP1B, CTBS, CNNM2, CBLC, DHRS3, CCL4, DCAF17, HMGA2, APBB2, NR1I2, ATF3, PDXK, GALNT17, RND3, AKAP6, MAP3K20, CLUL1, BRF1, GDF15, ZNF521, MYC, IBTK, SNX31, TRIM42, MCC, MYH10, STC2, EVC, ENGASE, PSTPIP2, TENT4B, SSUH2, SAXO6, ARHGAP21, STEAP3, P2RY6, PRMT8, ESR1, TEX10, BBS12, SLC16A7, TRANK1, CDK17, THSD7B, TNFSF8, FAM220A, UBE2G2, SEMA6A, PDE4B, FOXP1, FA2H, PCMTD1, SLC2A13, TMEM163, RIN1, KPNA1, FUNDC1, IGBP1, NUDT12, CDC42BPG, DENND2D, AMN1, ANK3, MTBP, ATM, BORCS5, CHCHD7, GPR12, KITLG, CMIP, GAS6, CLEC3A, DNMBP, ADAM30, ST6GALNAC5, MTCL2, BMPER, INSIG2, CLDN1, DNM3, CYP1B1, S1PR1, KCNMA1, UTP18, ARMC2, TIPE1, GPR6, TENT5A, KIF5C, NPFFR2, UBAP2, TRPV4, NAALADL2, BRAF, CA10, TRPM1, RGS6, CRADD, GDNF, GALNT13, SEC14L1, HP1BP3, DUSP11, ERMP1, GRP, ADORA2B, ZNF280D, MDM4, NEDD4L, MID1IP1, KCNIP2, TANGO6, SRP14, SMARCA1, PON3, NTRK2, C1GALT1, HAAO, PTGFRN, HGF, ACSF3, DERL3, ANKEF1, CYP26B1, CLRN3, NUP210, CEP112, APOBEC3H, PTPN12, CDKAL1, FST, ABCD3, DTWD1, SSR1, GML, IL7, FAM162A, KCNN4, IER3, MS4A13, NR5A2, COX4I2, PHACTR4, ZNF488, SLC6A6, ZCCHC2, CFAP20DC, FBLN2, WDR19, TENT4A, AEBP2, CD36, KDM4B, KDM6A, CNOT2, HELZ, ELAC2, PPP2R3A, RHOBTB2, BTG2, TOB1, MCCC2, APCDD1, CCDC60, CCNG2, TSN, LGSN, PASD1, RECK, UNCX, LCE5A, CERS6, NDST4, MDM2, MN1, ANKFY1, SLC20A1, PLXNB2, PPDPFL, LLPH, RAD23B, ZMYND8, GPC6, POM121L12, KLF3, SPATA12, ADGRB1, CSF2, ZFAND5, FAM3A, PARM1, VCX, RTP1, ANKUB1, DSE, TAC3, CPEB2, PRELID3B, CHAMP1, PCDH10, FSIP2, KCMF1, DOK6, GBE1, KLLN, STK10, LRRK2, SOWAHB, KCNIP4, TMEM45B, NEURL1B, CMBL, LITAF, SESN2, ICAM4, ITM2C, SLC30A1, AK3, NDUFS6, TAB2, CCDC18, IER5, MAP10, GHR, JPH1, MLIP, SHISA3, PAX5, MBL2, FGD3, PRKAG2, INKA2, HDGFL1, SLC28A3, CD180, OC90, KCNA5, PANK2, NT5M, AMOTL2, KIF4B, TAFA2, CCDC149, GSN, FOSL1, LRRTM1, LUC7L2, HSD17B3, CD70, PAX8, SCAF11, HLA-B, LALBA, CNTN1, CDC7, ALCAM, CYYR1, APOD, SRSF5, SPATA31D1, PRKCE, BTG4, TRIM29, ACYP2, PLK2, SFSWAP, OR9K2, CASZ1, C1QL2, ARHGEF3, TMEM260, PJA2, CHD9, PRMT3, STK11, LHFPL2, FSTL5, TMEM229A, MACF1, MYO5C, GPR26, COL9A3, ASTN2, PLA2G2F, NHLRC1, TRIM33, CACNA1E, LYPD1, ESYT2, TCF7L2, METRNL, ITGAM, TOX, GRIK2, ORAI3, FAM110B, FOXL1, GOLGB1, RAB38, SPTSSA, MICALL1, CARTPT, NEO1, CCND1, MINK1, BIRC3, LMNTD1, ATG4A, MAD1L1, BCAS2, ABCA12, KCNJ18, ZNF337, PCCA, DNAJB2, PPFIBP1, SEPTIN9, ANXA1, COBLL1, KAT2B, TMOD3, MROH2B, SCAMP1, CDH8, B4GALT6, PIGC, EGFLAM, ZNF81, CCKAR, CCND2, FAM13C, GADD45A, PSG5, COL4A6, TCF12, ZMAT3, DCAKD, ZNF365, SUSD1, FGF2, PAX2, M6PR, HTR4, NSMCE2, SFXN2, MAST2, TM7SF3, PTPRO, ANXA10, PCNX2, ARHGAP25, PADI4, ANKRD40CL, BTN3A2, GPC1, AADACL4, S100A6, SPMIP9, ARL6IP6, OSBPL3, ROR2, PTP4A1, PPP1R14C, NIPAL3, PLK3, SLC48A1, BLOC1S2, SOCS6, ZNF596, PI4K2A, AMN, ABCB9, PDHA2, ANKRD18A, MCHR1, CHL1, HNRNPA3, FAS, RBM19, GYPC, PDGFC, CDHR3, SLITRK1, CCDC30, XXYLT1, EDN2, FAM169A, DUSP6, BCAS3, NME1, KCNC2, GALNT11, WFIKKN2, SBF1, HSPA4L, CA12, TAFA3, SLC16A10, PTER, FAM20A, TMED2, BAZ1B, ZNF79, MAP4K4, FYRD1, LRRIQ3, TFAP4, GADD45B, NRP2, UBR5, LGALS7, NFE2L2, MAP2K6, PRODH, AP1S1, RFLNA, IFNGR2, BCL2L1, ZC3H12C, EDDM3A, NRG1, TLR3, SRSF3, HNRNPUL1, BACH1, ANP32D, MSANTD1, DCT, PTGER4, ETNK1, EPAS1, SLC19A1, SESN1, SDK1, MAPK9, NBPF3, SCGB2A1, CXCR4, TMEM217, SKA3, KDM4C, GTF2B, SFN, SUPT7L, CDKN1A, TLL1, CYTH1, UBP1, TBCA, CDK1, NAB1, SCIN, RUNX3, CCDC158, AGAP1, MAP6D1, PHF14, EEF2KMT, PRDM1, SEC31A, TRIAP1, BEND3, SPR, EEA1, OSBPL9, ECI2, ADRB2, ZC3H8, WT1, LRP1, PIAS2, DDIT4, CCDC170, SPATA31C2, TBCE, WDR43, ASCC3, SERTAD1, FIGN, ALKAL1, RAD51B, CD109, OR52E8, MGRN1, TRPC4, PSD3, HDAC9, SMAD5, UPP2, ARHGAP30, MGAT4C, NUCKS1, CHST8, MYBL1, ASXL3, PSAT1, PLA2G4A, THSD4, BHLHE40, SMARCA2, CUL3, GRIA1, UBE2F, XPC, PDP1, CMTM7, SCHIP1, MGME1, RNF121, SRC, HS6ST2, IFNG, VAPA, GPHN, NSG2, DESI2, SPMIP3, CXCL13, RRAD, DACH1, SDK2, PLXNB1, TMEM45A, TMEM63B, ABLIM2, COA6, ZNF655, MTPAP, TGFA, PDLIM1, AMZ2, SALL4, GPM6A, TIFA, HERC5, YJU2B, YTHDC2, CACNG3, LCA5, EDA2R, TPO, MAMDC2, ATP1B1, FHL2, GPC3, ITGA2, HGFAC, TACR3, NKX2-2, TERF2IP, ARHGAP24

Column: 41467_2020_20783_MOESM3_ESM.xlsx-Fig_2_Suppl_Fig_1c-Gene_Symbol
Genes (339): TAB3, ABTB2, PANK1, PLK3, FBXO22, SESN2, CERS5, BMP7, PGPEP1, SERPINE1, NDUFAF8, TRIM5, SLC4A11, LAPTM5, MRPL49, TRAF4, COBLL1, MYOF, AMZ2, LACC1, ZNF385A, TGFA, CSF1, RAD51C, RGS20, EPN3, STEAP3, ARC, SLC9A1, HES1, RNF19B, PTPRE, STK17A, TP53, GCC2, TRIM32, SDC4, PRKAB1, SPATA18, STX6, EDA2R, SLC44A5, ISCU, RGS16, PCLO, CCNK, PRKAB2, PPFIBP1, PADI4, CLDN1, DDIT4, LIF, GPC1, ZNF561, TNFAIP8, PARD6G, BTG3, CAPN2, PGAP1, BTG2, MAST4, E2F7, PTAFR, LRP1, NLRP1, EPHA2, GDF15, RBM38, PDE4C, VWCE, SAC3D1, GADD45A, POU3F1, IGFBP7, TMEM63B, RALGDS, CPE, CPEB4, CDKN1A, GNAI1, INSYN2A, EDN2, ANXA4, RHOC, TSGA10, PLTP, TEP1, BHLHE40, NECTIN4, GLS2, CYP4F3, P3H2, SERPINB5, HSPA4L, IKBIP, GPR87, FOSL1, MLF2, FBXW7, TNFRSF10D, PRKX, CEL, DUSP7, ACER2, SCN4B, CD82, MDM2, PTP4A1, ARHGEF3, FHL2, PPM1D, SLC12A4, CCDC90B, TNFRSF10B, CAV1, NUPR1, LCE1E, EBI3, RND3, SUSD6, KCNN4, PML, EI24, JAG1, TP53I11, TRAK1, ALOX5, ANKRA2, PSTPIP2, PIDD1, RGL1, ALDH1A3, RGMA, FLRT2, KRT8, TSLIG3C, MCC, APAF1, IL1B, TMEM68, DUSP14, PLEKHF1, TNFRSF10A, BLOC1S2, BLCAP, STAT3, TSKU, MYO6, KSR1, MKNK2, PCNA, PLK2, TNFRSF10C, SCIN, SESN1, KRT15, CATSPERG, COL7A1, GPX1, EML2, GASK1B, PERP, GRHL3, TRIML2, SCRIB, AKAP9, DYRK3, XPC, ENC1, DCP1B, AK3, ABHD4, PANK2, TRIM38, TEX9, FDXR, DUSP11, YPEL3, ISYNA1, CLP1, UQCC1, AEN, ZNF337, SERTAD1, ARVCF, ORAI3, TP53INP1, S100A2, CYFIP2, SCN2A, DDR1, TSPAN11, NADSYN1, PPM1J, PRODH, DRAM1, ACTA2, PLLP, INKA2, FCHSD2, EFNB1, INPP1, PHLDA3, DAPK1, LMNA, SOCS4, BCL6, CES2, PLXNB2, RABGGTA, TET2, NHLH2, ASCC3, RNF144B, HSD17B3, PHPT1, DUSP5, CLCA2, HHAT, MFAP3L, NTPCR, TP73, RAP2B, TCAIM, PLXNB1, CDIP1, ACYP2, COQ8A, SLC25A45, NFKBIA, GBE1, VDR, ABCA12, PLCXD2, LRATD2, CYRIA, PCBP4, RRM2B, TM7SF3, CSNK1G1, ZMAT3, ADGRG1, KLHDC7A, AIFM2, FCHO2, IER5, SLC30A1, CASP6, RETSAT, CROT, POLH, TIGAR, MYLK, ENPP2, SFN, BBC3, CCNG1, HRAS, SULF2, LIMK2, FUCA1, VCAN, CDH8, FBXO32, AMOTL1, CHST14, TRIAP1, ICOSLG, MYBPHL, ATF3, RPS27L, LPXN, DHRS3, DNAI3, BTG1, REV3L, PGF, CGB7, RRAD, APOBEC3H, HES2, DNAJB2, SMAD3, ETV7, APOBEC3C, SEMA3B, CMBL, PPP4R3A, SCN3B, LRPAP1, ASTN2, NOTCH1, MON2, ZNF488, CPEB2, BBS2, CFLAR, PPP1R3C, DGKA, PLCL2, NKAIN4, FAM13C, PTPRU, BORCS7, MR1, TRIM22, DOCK8, MIMS2, SYTL1, CPSF4, ZNF219, NINJ1, NEFL, PAQR7, DDB2, TLR3, ITGA3, KITLG, NYNRIN, TMEM8B, BAX, CAVIN2, TRIP6, BCL2L1, SNX2, RNASE7, PRDM1, UNC5B, CCDC51, ZNF79, IGDCC4, TP53I3, BTBD10, ZNF195, METTL8, EPS8L2, RPS19, FAS, MICALL1
